Paper: PMC9438120
Gene lists read by software from the paper's tables and supplementary files (Rummagene). Names were converted to human gene symbols, whatever the organism studied; row order is not kept.

Column: 13018_2022_3291_MOESM1_ESM.xlsx-Sheet1-gene_id; 13018_2022_3291_MOESM1_ESM.xlsx-Sheet1-gene_name
Caption: The expression alteration of all the DEGs are listed in Additional file 1: Table **S1**  Additional file 1: Table S1. The expression alteration of all DEGs in T2DM-BMSC
Genes (345): ACP5 ACTG2 ACTR2 ADAMTS1 ADCY4 ADCY8 ADM AGT APOC1 APOE AQP9 ARF1 ARHGAP20 ARHGAP22 ATF3 ATOH8 ATP5MJ AXL B3GAT2 BARX1 BMP2 C11orf68 C11orf98 C1QA C1QB C1QC C1QL1 C3 C5AR1 CAMKK1 CAVIN4 CBARP CBFB CCDC152 CCDC85A CCDC85B CCND1 CD163 CD300A CD48 CD52 CD53 CDT1 CEACAM6 CEND1 CES1 CHDH CHI3L2 CHIT1 CHRDL1 CHURC1-FNTB CIITA CIMAP1B CITED4 CLDN1 CLSPN CLU COL15A1 COMMD6 COX14 COX16 COXFA4L2 CPA4 CPXM2 CRAMP1 CRTAC1 CTSC CXCL10 CXCL11 CXCL12 CXCL6 CXCR4 CYBB CYP24A1 DAZAP2 DBNDD2 DCHS1 DDX3Y DDX43 DKK1 DLX3 DNASE2B DSG2 DSG3 DTL DUSP4 DUSP6 ECHDC3 ECM2 EEIG1 EGR1 EIF1AY EIF4E EME2 ENPEP ENTPD1 ERAP2 ESM1 F13A1 FABP3 FADS1 FADS2 FAM124A FAM13C FAM219B FBP1 FCER1G FCGR1A FERD3L FERMT1 FGFRL1 FGR FKBP1B FMO2 FMO3 FOSL1 FOXD1 FOXQ1 FPR3 FYTTD1 FZD8 GDF15 GDF5 GDNF GPM6B GPR68 GPRASP2 GRAMD2B H2AX HHIPL2 HLA-B HLA-DRB1 HLA-DRB5 HMCN1 HMGA1 HMGCR HNRNPA1 HNRNPH2 HSDL1 HTRA3 IER2 IGFBP2 IGFBP6 IL12A IL17B IL18BP IL26 INF2 INSIG1 INSYN2B IRS2 ISM1 IST1 ITIH5 ITPRIP JADE2 JPT2 JSRP1 JUN KCNE4 KDM5D KLF4 KRT18 KRT19 KRT8 KRTAP1-5 LAMC2 LAPTM5 LBP LCP1 LDLRAD2 LIF LIMK1 LOXL4 LRRC8D LSM1 LSM12 LTO1 LY86 LYNX1 LYZ MAFF MAPRE2 MARCO MATR3 MCAM MCTP2 MELTF METTL27 MGAT4B MICAL2 MIEF1 MMACHC MME MMP3 MMP8 MMP9 MPI MSR1 MSRB3 MT2A MYOC NCF2 NDNF NEDD8-MDP1 NEGR1 NF2 NOP2 NPIPA7 NPTX1 NR1D1 NRBP2 NSUN4 NTRK2 NUDCD2 NYAP1 OAF OLFM4 OOEP OSR1 PCDHGA3 PCDHGA7 PDCD1LG2 PDXDC1 PECAM1 PHYHIP PI16 PI3 PILRA PITX1 PLA2G15 PLA2G7 PLCD3 PLD6 PLEK PLEKHA4 PLEKHG4 PLN PLXDC1 PNPLA2 POPDC2 POSTN PPIC PPP1R14A PRELP PRNP PRR13 PRR7 PRSS35 PRXL2A PTGES3L-AARSD1 PTPRF RAB5C RAB8A RANBP3L RARG RARRES2 RASEF RASSF2 RBAK RBPMS2 RGS5 RIN1 RIPK3 RNASE1 RNF152 RPL26 RPL39 RPL7 RPL9 RPLP2 RPS4Y1 RTN4RL1 S100A8 SCAMP5 SCARA3 SCG2 SDC4 SDK1 SDS SEC14L5 SEC61G SERPINB2 SFN SFRP2 SH2D5 SLAMF7 SLC16A2 SLC25A22 SLC43A3 SLC67A1 SLC7A8 SLCO4C1 SMAD6 SMIM29 SMYD2 SNAPC5 SOD3 SPCS2 SPI1 SSTR2 ST8SIA4 STC2 STK38L SUSD2 SYK SYT7 TACSTD2 TBC1D3D TEAD1 THBS4 THSD1 TIMM8B TINAGL1 TM4SF19 TM6SF1 TMEM158 TMEM176A TMEM176B TMEM200B TNFRSF21 TNFRSF6B TNMD TOR4A TREM2 TRIB1 TRIM59 TRIM63 TSPAN15 TTLL12 TUBB2B TUBB3 TYRO3 TYROBP VASN VCAN VEGFC WHRN XAGE1A ZBED6 ZC3H11A ZFP36 ZMIZ1 ZNF367 ZNF703

Column: 13018_2022_Article_3291.nxml--Genes
Caption: the 26 TFs were screened out from the 448 DEGs and listed in Table **3**  Expression changes of all transcription factorsSPI1RBAKPLEKDLX3FERD3LFOXQ1BARX1PITX1ATOH8ZBED6ATF3FOSL1EGR1ZNF367HMGA1SMAD6CBFBMAFFRARGTEAD1KLF4OSR1ZMIZ1NR1D1FOXD1JUN
Genes (12): BARX1 COL1A1 DLX3 FERD3L FOXQ1 GAPDH PITX1 PLEK RBAK RUNX2 SPI1 SPP1

Column: 13018_2022_Article_3291.nxml--Gene_id; 13018_2022_Article_3291.nxml--TF_name
Genes (26): ATF3 ATOH8 BARX1 CBFB DLX3 EGR1 FERD3L FOSL1 FOXD1 FOXQ1 HMGA1 JUN KLF4 MAFF NR1D1 OSR1 PITX1 PLEK RARG RBAK SMAD6 SPI1 TEAD1 ZBED6 ZMIZ1 ZNF367
